Paper: PMC13754909 (part 1 of 2)
Gene lists read by software from the paper's tables and supplementary files (Rummagene). Names were converted to human gene symbols, whatever the organism studied; row order is not kept.

Column: 41467_2026_78026_MOESM1_ESM.pdf-9-Locus_name
Genes (13): PADI4, TNFSF13, BANK1, INPP5D, FCGR2A, FCAR, CD28, HORMAD2, DUSP22, REL, ITGAM, WLS, INPP5E

Column: 41467_2026_78026_MOESM1_ESM.pdf-12-Genes
Genes (28): HIC1, TCEAL3, PPARD, HIF1A, CNOT1, ELL2, ATF7IP2, EAF1, ZNF219, ZBTB43, ADNP2, PHF1, MEF2D, JARID2, BRWD1, SMAD3, RPL7, GABPB1, MAFF, AHR, ERF, RFX2, GMEB2, ZFP91, ZCCHC24, EPC1, IRF2BP2, NR1H2

Column: 41467_2026_78026_MOESM3_ESM.xlsx-Data_S1-Unnamed_3
Genes (860): FGFBP3, RARRES1, CADM2, NID2, PENK, REG3G, DSG2, SPINT3, SMOC2, PCSK1, TPST1, UNC5C, CNTFR, IL1R1, ANGPTL1, CPOX, HS3ST3B1, PTPRU, CHIT1, C7, SOD3, BPNT1, C4BPA, S100A12, SIGLEC9, GM2A, FAS, POGLUT1, GPT, UGT1A6, LRP4, ALCAM, CCDC126, LAYN, PLXNC1, IL16, CPM, PDCD5, SHANK3, CLIC5, SEMA5A, EFNA4, IGFBP7, CAPG, F11, FKBP7, IL6ST, NTF3, TNFRSF1B, C11orf68, DSC2, SPON1, LTA4H, PXDN, SERPINH1, SPARC, ZFAND1, TNFRSF21, GSS, CRISP2, PCYOX1, PFKM, SCARA5, ENPP6, ECI2, CNDP1, THG1L, ALPP, CNRIP1, CST7, SAR1A, SLPI, PLXNA4, MGP, PTGR3, GALNT16, PSME2, MAPRE1, SLAMF6, DTYMK, LANCL1, HAVCR2, ADGRF5, ITIH5, NTNG1, IL33R, PLA2R1, PRKCA, ARL3, KYNU, CYB5R2, NT5C3A, HAVCR1, QDPR, MAP3K3, ENPEP, PRKCB, SMPDL3A, TNFRSF1A, FUT8, PSAPL1, CLSTN2, F10, ARHGAP45, CEL, APOA4, NQO2, GPC5, SIRPB1, CPB2, CST5, IL2RB, SELPLG, MIA, TEK, EPHB1, NADK, AGFG1, CHMP2B, ENPP5, PCOLCE2, SCO2, CLEC12A, AOC1, RBP7, CTSH, SEMA3E, CR1, VWC2, METTL24, TXNL4B, C1QC, ITPA, CXCL1, ARFIP1, CALCOCO2, CD300A, UXS1, DCTD, CDHR5, C6, TXNDC5, CD200, CXCL11, LCT, ANTXR2, GPC1, IL17RD, IL1RAP, LGALS9, CR2, CA10, STARD5, SERPINA11, IBSP, IGLON5, WFIKKN2, PPCS, APLP2, CD274, APCS, LGALS3BP, LRIG1, GNPNAT1, LRP8, EPHB4, BTD, GLRX, TRIL, NUDT5, CHST11, LDLRAP1, SARS2, OVCA2, LONP1, B3GNT8, CTSS, MAPK9, LGMN, POSTN, GDI2, SELL, A4GALT, LYPD3, ASPH, CCDC134, SPINK4, CTSF, IFNAR1, FCRL1, SAA4, HRG, HEXB, USP15, GLUL, RSPO3, MTIF3, ECI1, DAPP1, UGDH, AKR1D1, CDCP1, PSMB1, HP, RGS10, HTN3, PTGR1, PPIE, SERPINA5, GMPR, ATRN, AMBP, NQO1, ACP6, TMED2, MDGA1, CD200R1, CST3, AMIGO2, CTRB2, IGFLR1, NTRK2, SWAP70, C8G, NPPB, MESD, ST6GALNAC2, TMEM132D, SFRP1, FAM20B, IL36R, EBI3, IGSF8, SERPIND1, CBR3, BCHE, GAS6, EPHA4, SPARCL1, LRRC32, PCSK9, SAT2, ENO3, XXYLT1, ACAA1, SCG3, IL1RN, GALNT13, TAFA5, PAK4, FETUB, PLEKHA1, MGAT4B, FLRT3, GP6, APOA5, ADM, APOH, CHST4, LGALS4, HDHD2, REG3A, NOTCH3, ENGASE, FCRL4, SCGB3A1, LEPR, TGFBR3, MAN1C1, OAF, PRDX6, SMAP1, APMAP, CNTN4, ESD, SERPINB8, GREM1, C9, AMPD2, NUDT2, ECM1, DLK2, PCK1, HPGDS, BST1, CALCB, FGG, THBS4, IL17B, DSCAM, FER, AKR1B1, CCL14, PPIH, SCUBE1, LY75, CD48, TNFRSF11B, ERAP2, TCL1A, MFAP2, LRP11, PDGFD, ADAMTS5, LRRC4C, CHAD, VSIR, OGN, ADH7, ECH1, FLRT2, PNP, DNAJB4, SECTM1, APOE, GSTO1, CTSB, HBZ, SIGLEC5, IHH, BCAT2, GPX7, ST8SIA6, PLA2G2A, ATXN3, KIAA1549L, CST4, EGF, CREG1, PLXNB2, SFTPB, NAXE, IL7R, HSPG2, LIPN, CNTN1, CACNA2D3, GNPTG, ADH1C, PLEK, SEMA6A, CHI3L1, AP2A2, TESC, BMPER, KLK15, SIGLEC15, PLTP, CA13, MMP12, TRABD2A, RET, SIGLEC12, NMT2, FKBP1B, CCL18, FAH, CD46, UGT1A1, NOTUM, FHIT, TAC1, GGH, ADH1A, PYGL, TNFSF15, UPP1, MAX, VTA1, CCL3, CA6, NTN4, WARS1, FAF2, ASF1A, MTHFS, ANG, DCLK1, TAPBPL, FABP2, MANBA, CPB1, UBASH3B, TIMP4, SAA1, NTRK3, GFRAL, MTHFD1, AHCYL1, RNASE3, SPOCK2, SERPINA3, CBLN1, GMPR2, IL10RB, HEXIM1, ART4, SERPINE1, AHSG, HADH, ERLEC1, DUT, LUM, CX3CL1, C3, REG1A, TIMP3, DMKN, TSTD1, RIPK2, NPTX1, ART3, COL9A1, GHR, COLEC12, AZGP1, CRYZ, RHOC, PPT1, PNLIPRP2, BOLA1, MMP1, NCAM2, CCL5, TMEM132C, LDHA, RSPO1, ACP5, F5, IGF2R, ADAMTS13, RGMB, ALPG, RGMA, DARS1, DNER, PCDH10, KLB, RNASE6, ASIP, MSR1, DKK1, KNG1, AGT, PDCD6IP, RSPO2, MDGA2, SEMA4D, TFF2, APOL3, UBLCP1, EPHB2, DLK1, PDXK, NETO1, CCN5, OBP2B, ENTPD1, IRAG1, RTP4, AKR1A1, NUDT12, EDIL3, LECT2, VAV1, GSR, MANSC1, DARS2, CD5L, TREM1, HNRNPAB, FMOD, STX7, SFRP4, IL5RA, PLCB1, PGD, CROT, SERPINA9, FST, ADAMTSL2, SAA2, CTSZ, DOK2, CRP, TFF1, CCL17, CXCL10, NEK7, DECR1, MTHFSD, TAX1BP3, TPST2, SHBG, GFRA2, ACYP2, GRHPR, SLITRK6, IDI2, IL1R2, CHRDL2, CBR1, VIT, IL18R1, LGALS7, PROK2, SPON2, RARRES2, YWHAB, JAG1, PLXNA1, SIGLEC14, PGAM2, CASP3, ITIH2, XCL2, GAA, CCL25, ADIPOQ, PPID, HK3, GUCA2B, CTSO, CBLN4, PTGFRN, PMM2, ROR1, RSPO4, WFDC1, SELP, DTD1, PPIC, CD55, NFASC, AIF1L, TRIM3, B3GNT2, SMOC1, CLPS, SERPINE2, SIGLEC6, ANGPT2, CHGA, SVEP1, AKR7A2, STAT3, WFDC2, TREM2, LRPAP1, PMEL, SIRPA, EDAR, C1QL1, MAPK12, NRP2, GFRA1, SLIT2, CD109, PCSK7, FCRLB, MANSC4, FABP1, HSPA13, ESAM, NCK2, FJX1, LEFTY2, RAB2A, CCN4, NTM, ERAP1, NELL1, CD68, LGALSL, RBP1, PYY, ROR2, SERPINF1, ENTPD5, ADGRG1, LYVE1, PTGDS, SELENOM, APOBEC3G, SCARF2, RIDA, NAP1L4, GXYLT1, PSMD9, RAB6B, PARK7, TNFAIP8, PDLIM1, UCMA, CD300C, DYNLL2, CEMIP2, PSAT1, MMP13, ALDH3A1, PLAT, CA3, ATP1B2, SPATA20, NRP1, PRDX3, UNC5B, HINT1, HS6ST3, INHBC, CRHBP, MANEA, CDON, APEX1, LILRB2, CRLF1, FCN2, EFEMP1, FGL1, APP, HTRA1, ARRB1, GNLY, PDGFRL, CD86, FGFR1, ESM1, PDGFRB, FGF7, COL6A3, THBS2, INPP5B, CD248, RMDN1, SFTPD, BPGM, ACP1, GAS1, DTD2, PROC, MMP9, CHL1, KLK11, SPINK7, SERPINA4, REG1B, UROD, DDAH1, IL15RA, GCLM, IGFBP3, NPTX2, H6PD, TNFAIP6, UST, FCN1, PILRA, LILRA4, SEZ6L, NDST1, FOLR3, GOLM1, MMP10, RNASET2, CD59, FAM20A, EFNA5, RNASE2, TCN2, KL, PTPRS, FAM3D, PREP, PLCG2, MRC1, TNC, NAAA, TNFSF8, ADAM23, SH3BGRL3, IL12B, MMP8, ROBO1, LAP3, EFNB2, CPQ, TMEM132B, GSN, SERPINA10, ANXA1, SPINK6, EPHA5, LYN, ISG15, ANGPTL4, FRZB, DPT, RBM17, HSP90B1, TYMP, ST3GAL1, CCDC50, TIRAP, PCDH9, FGF2, PKDCC, TAGLN2, FREM2, NANS, NTN1, NME4, LILRB1, LIFR, TLL1, FAM151A, DBI, SERPINB1, ANXA4, MX1, EPHA10, CACYBP, TGFBI, HTATIP2, SERPING1, IGFBP2, GRAMD1C, PDE5A, POMGNT2, PNKP, ENPP7, UBE2K, TNFRSF10D, NUDT9, ADH5, STX8, KIFBP, HS3ST3A1, LRRC15, INHBB, MATN3, SELENOW, CREB3L4, EDDM3A, SPOCK3, IMPA1, AKR1C4, KLKB1, FAM3B, CP, CD58, DKK3, NEGR1, DLL1, CCL23, VWA2, ANGPTL3, CNTN2, MAN1A2, NCAM1, IL23R, FBLN1, RNASE1, LGALS3, LMAN2L, TNR, CHKB, PAM, SLITRK3, APRT, KLK10, ADH6, NAGK, NME2, NEO1, RAB21, HIBCH, ACVRL1, SH3BGRL2, ANXA2, FH, JAM3, BOC, ABO, FBLN5, COL15A1, ERO1A, RNASE4, GSTA1, MATN2, PDHX, TLR1, CLMP, CHST9, CRTAM, CPN2, ST3GAL6, CRABP2, CLINT1, OLFM2, ACOT13, EGFR, PRCP, MAN2B2, CPNE1, ACTN1, APOC3, LARGE1, TIE1, CPXM1, DNAJC10, DEFB1, FCRL3, MTAP, F7, MBL2, VEGFA, C1QTNF5, SERPINA12, CNTN5, TLR3, PAPPA, GPNMB, BDH2, FCRL6, HEBP1, MAPK3, COL2A1, BPNT2, DPEP1, IL6R, NT5E, CXCL12, KRT1, IDH1, MFGE8, DNAJB11, SPINK2, SIRPG, CRISPLD2, AP1G2, FOLR2, CLEC1B, MMP7, TMEM190, CDH17, AKR7A3, HDGF, LRIG3, ARHGAP25, GSTZ1, LSAMP, CSF1R, CCL7, IL2RA, CHMP3, OLFM1, PGLYRP1, COLEC11, ARHGAP1, IDUA

Column: 41467_2026_78026_MOESM13_ESM.xlsx-Data_S9-Supplementary_Data_11_Differential_activity_analysis_by_NaRnEA_in_IgAV_cases_compared_to_controls
Genes (2210): ZNF41, ZNF341, CAND1, ZNF670, NFRKB, YBX3, THAP7, FOXD4L1, HTATSF1, EN2, CENPU, SFSWAP, TCF15, HOXB4, ZNF485, NFE2L3, TTF1, CREB3L2, YBX1, CNOT4, ZNF836, MED31, SARNP, TRIM25, ZMYM6, TEAD2, ELL, ZSWIM3, UTF1, ZNF121, HDAC5, ZNF213, KDM4B, ZNF669, SERTAD3, PURB, NPAS1, E2F6, CCNH, HCFC1, ZNF280B, ZNF235, CCDC85B, ZNF860, IKZF3, CASZ1, ZNF181, MEF2C, CNOT8, DLX4, ZNF407, NFATC4, DMRT2, GLIS2, BTF3, KCNH8, ZFAND3, PFDN5, ZSWIM1, COPRS, ZNF574, ZDHHC4, DR1, ZDHHC1, MED21, ZNF324, ZNF202, ELF2, KMT5B, MED9, STAT1, NOTCH3, ZNF124, MSRB2, ZBTB45, ZNF701, NR3C1, SIN3A, ZNF503, XRN2, SPEN, ZNF674, SIX4, ZNF649, ZNF365, GMNN, IL5, DLX3, ZNF585B, ZSCAN9, ZKSCAN4, KAT2B, ZNF467, KMT5A, RLF, TCFL5, TSFM, TRIP11, XRCC6, ZSCAN25, CIITA, MED26, TBPL2, NR2C1, ZNF556, ZBTB22, POU4F1, NSD2, HESX1, ZNF23, ZCCHC9, ZNF37A, ZNF571, HOXA3, ETV7, TUT4, HOXA4, ZNF581, ZXDB, CEBPZ, RFXANK, ZBTB5, ZBTB9, ZNF501, POLR2I, ZNF281, ELP3, CBX7, PGR, CEBPG, ASCL1, MEOX1, CDCA7L, MTERF1, MZF1, ZNF630, ZC3H7B, ZNF716, SOX13, HOXB2, SMARCAL1, ZNF852, JUN, GPBP1L1, ZNF184, BBX, NEUROD2, HOXA7, E2F4, MESP1, SFPQ, IL10, ZNF536, MAPK8IP1, ZSCAN5A, ZNF84, NELFE, MLLT6, NFE2, CBFA2T3, CEBPE, ZNF830, TCERG1, ZNF763, ESRRA, KDM4A, PEG3, RFX1, ZNF772, APEX1, ZNF222, PKIA, MED27, BANP, CIAO3, GDF6, CREBZF, GABPB2, RARB, ZNF594, ZNF224, ZNF790, ASH2L, LRCH4, RFX4, SSBP3, ZNF225, GSC, TBX6, PAXBP1, THAP1, ZNF655, TCF3, NR1H3, DRGX, ELOF1, NRBF2, FOXB1, ZNF619, SIX5, ZNF613, ZDHHC13, NCOR1, TONSL, SP1, NFATC1, ZFP92, OTX1, ZCCHC2, FOXE3, MBD3L1, PML, ZBTB1, CCNC, CASK, TAL1, CEBPB, ZNF48, E2F2, CDK11B, CBX3, NELFCD, ZNF506, RELB, IL4, TAF1B, HNF1B, MIER3, RUNX3, ZNF320, BATF, ZNF8, INSM1, ZNF474, PBXIP1, MYC, HIF1AN, HOXB5, REST, ZNF541, LOXL2, VSX1, PAX2, ZNF679, ZKSCAN7, KAT2A, ZNF764, PRDM7, SIM2, ZNF33B, ZFAND6, ZHX1, ZNF155, TGIF2, ING3, ZDHHC17, HELZ2, RELA, SMARCD3, ERCC2, ZNF331, ZNF516, PADI4, HES5, SCML4, LMO1, ZNF134, JMY, FEV, KLF6, ZNF512B, MAPRE3, ZC3H6, PURA, ZNF486, IGF1, ZNF385B, ZNF98, ZBED4, BMP7, NCOA5, ZNF587, RARG, ZNF816, BRF2, ZNF358, NFIA, ZNF296, KLF16, ZCCHC7, ERG, PAX8, ZNF138, HOXB8, TP53BP1, ETS2, ZNF79, TBL1XR1, DMBX1, ZNF85, BCLAF1, KLF14, ZNF532, UBA3, ATN1, RFX8, TRIM16, ZNF287, ZNF256, ZNF692, ATF1, SNAPC2, PRDM16, ZNF34, PPIE, TFAP2E, TAF8, SOX8, TBX20, AGO2, ZIK1, SMARCA4, ETV4, MED7, KDM2A, PRDM10, BCL6, EPO, ATF7, ZFP37, BMP3, ZNF808, EBF3, ARX, ZNF681, PLAG1, ZNF749, RAD54L2, ZNHIT1, ZNF785, ZNF347, ABT1, ZNF652, ZCWPW2, TSC22D2, GCFC2, CTCF, ZNF90, ZDHHC8, CRX, MORC1, ZNF513, ESRRG, KDM1A, ZNF439, HDAC9, TCEAL3, ZNF684, ZNF383, SSBP4, USP22, HOXC4, MED29, EID2B, IFNK, HDAC10, PBX2, LYL1, MLXIP, RHOXF1, TCF7, ZFP28, MAFF, CERS3, SRFBP1, ZBTB44, ZNF174, ATOH7, ST18, ZNF175, MED8, ZFYVE16, HMGA2, TCF7L1, YY1, ZCCHC3, HNRNPDL, GCLC, ZNF761, ZNF322, TWIST2, GMCL1, KAT6B, SUPT5H, SMAD5, ZNF544, NFYC, MEIS3, LCORL, HDAC4, NANOG, TCF25, MCM7, LZTFL1, ZNF558, ZNF300, ZNF547, HNF1A, ZNF132, SNW1, PGBD1, ZFP41, FOXC2, MIER2, E2F3, ZNF524, FOXJ2, HNRNPAB, ECD, HMG20A, CAMTA1, ATF4, PSIP1, RBBP7, TCEAL6, MED12L, SCYL1, SMARCAD1, ZFP2, ZSCAN26, ATF3, NR5A2, CDKN1B, MCM2, ZNF569, KLF9, ZNF442, RUVBL1, MYBL2, MEIS1, ZNF706, ZNF22, GTF2A2, HR, ZFP30, FOXN3, FLI1, ZNF658, ZNF195, C1QBP, ZNF740, SIRT4, GATA2, ZNF534, MCM3, ZNF654, SAP30BP, ZNF624, ZNF683, POLR3C, SNAPC4, SLTM, ZNF843, ZMAT3, DBP, TCF20, LRPPRC, ZNF471, URI1, TRIP13, OVOL1, PNN, BMPR1A, IFT57, ZNF257, DPF3, ZNF337, EPAS1, ZDHHC9, ZNF165, MXD3, ZMYM5, TARBP1, PSMC3, NOCT, HMGN2, VPS25, PHF10, RUNX1, HLTF, ZNF12, HOXA9, TCEAL1, CDYL, TAF9B, PARP15, JMJD1C, PDLIM1, LPIN2, AGO1, JRKL, ZBTB10, EZH1, VGLL4, ZIC2, EYA2, TCEAL5, ZNF366, LHX1, BZW1, TFEC, NPAS2, ZNF730, ZNF80, ASH1L, SNAPC5, EHF, GLIS1, ZNF638, ZKSCAN1, ZNF875, OVOL3, FLYWCH1, STAT5B, ACTN2, ZC3H8, KLF2, ZNF500, NKRF, STAT3, SP2, TOP2B, MORC3, ZNF154, MEF2D, CTBP2, ZFP69, ZNF461, ERV3-1, ARID1B, KDM5B, MAF, ZNF827, ZNF514, NAA16, NFAT5, RNF141, HOXA2, EGR4, ERCC8, FOXP4, SUPT16H, ERF, ZNF26, RNF10, ONECUT2, GHRH, ZNF264, TSC22D1, TSG101, SALL4, ATAD2, ZC3H11A, HDAC8, CHD7, ZC4H2, ZNF75A, ZNF627, TTF2, MTF1, ZNF595, NACC2, NFYB, ZFY, ZBTB2, KCTD1, FOXQ1, ZNF362, NAB2, ZNF528, NAB1, STAT6, THRA, HMGB2, STK36, HNRNPD, MED28, CENPB, TRAK1, ZNF200, EGR3, ZNF44, ZNF416, FOXO6, ZNF205, TAF1, PRMT6, ZDHHC20, ABCG1, ENY2, RBBP4, POU6F1, ZMAT1, SATB2, IRF2BP2, ZNF433, ZNF837, ZFP36L2, SOX6, NKX6-1, ZSCAN16, SUV39H2, KLF5, PHF21A, NONO, NPAT, ZCCHC24, CNOT6, OLIG2, ETV3L, CIZ1, ZNF711, GDF7, TBL1X, MORF4L1, RBM39, TSHZ3, ZNF66, VDR, ZNF441, ZFPL1, FOXP1, GTF2H5, TRRAP, CHD9, HDAC7, ZDHHC11, ZNF280C, ZFYVE21, ASCC3, CHURC1, ZNF418, ZNF141, RAX2, SIRT5, BHLHE41, FOS, TADA3, ZNF804A, FOXO3, CREB5, MLLT3, ZNF580, CREB3, ZNF653, ATRX, ZNF404, NFE2L2, CDK11A, IFI16, ZNF45, CCNL2, STRN3, RCAN1, BDP1, SUPT4H1, ZFYVE19, ZNF727, CAVIN4, LHX2, ZNF695, C1D, KLF7, HOXA6, FRYL, TEAD3, ZNF746, ZNF521, FABP4, MITF, ZC3HAV1L, SCMH1, GTF2H3, DDX1, ZNF689, KLF13, ZNF93, WWTR1, ZNF564, SMAD7, BHLHA15, ZNF277, CBLL2, ZDHHC21, NOTCH4, ALX3, ARGFX, ZBTB16, ZNF880, TSC22D3, CHD4, FOXK1, ZNF112, ZNF408, MYT1L, PRDM1, ZNF268, ESR1, ZNF420, RUVBL2, ZNF623, RNF6, KHSRP, KMT2A, ZEB1, ZNF639, ZNF426, MRPL28, ZNF625, MTA1, ZFP36L1, DRAP1, WDR77, TARBP2, ZNF234, ZMAT5, PRDX3, ZNF468, NR1H2, ZNF483, KLF11, MBD1, SOX4, TP63, ZFP64, ZBTB4, NFX1, TEAD1, ZFAT, PIM1, ZNF276, SRF, YBX2, ZNF20, RORC, ZBTB7C, HINFP, TAF3, TRAPPC2, PLAGL2, ZNF219, ZNF572, POU6F2, YEATS4, BACH1, SUV39H1, SFMBT2, MYB, CSDC2, CSDE1, ZFYVE26, ACAD8, ZNF511, MXI1, SAP130, AKIRIN2, POU2F1, NSD1, PRDM5, PFDN1, ZC3HC1, ZNF215, ZNF107, PSMD9, DDX5, TAF5L, TFIP11, ATP8B1, ZBTB12, APP, ZFYVE28, PCGF1, ZNF554, ZNF563, ZNF142, ZC3H14, ZDHHC18, BATF2, SETD3, MSC, NR4A1, BASP1, ANKZF1, ZNF707, ZNF672, YAF2, HOXC6, ZNF319, SNAPC3, TP53, IKZF4, SLC2A4RG, ATF2, ZNF589, ZNF133, HHEX, EBF1, LMO2, CRTC1, ZNF263, TFAM, ZNF76, ZFR2, ZNF324B, TSC22D4, KLHL31, HIC2, FOSL2, CNOT3, THRB, TAF9, FOXD4L3, HDAC2, TBX1, ILF3, MED1, ZNF592, ZNF549, NR5A1, FOXD4L5, DDIT3, MXD1, MAFB, ZNF676, ZNF593, TOP2A, TCF23, TP73, E4F1, MAMSTR, ISL2, CRY1, ZNF285, ZC3H4, ZNF419, ESRRB, ZDHHC6, RXRB, KRABD2, ARHGAP35, LRRFIP1, PCGF5, HOXD1, KDM3B, ZFP36, TCEAL8, ZSCAN10, MXD4, HOXA5, BLOC1S2, EID3, NFIX, ZNF354C, FOXI1, ZNF14, ZNF221, TRPS1, ZBTB32, CENPK, ZNF75D, SHOX2, ZNF579, ZC3H18, AEBP1, ZNF180, ZNF550, ORC2, ZDHHC16, ZNF229, WNT5A, ZNF732, ARNT, KMT2B, ZNF791, ZBTB7B, ZC3H12D, ZHX2, SCML2, PPP1R13L, BCL11B, DMRTA1, ZNF705A, HOXC5, ELK3, NPAS3, AGRN, CEP290, SPIC, RBPMS, PHOX2A, ZNF114, CC2D1A, SRSF10, ASF1A, ZFYVE1, RARA, ICAM1, HMBOX1, PREB, CBX4, ZNF644, TMF1, HEY2, NR2C2, SMARCD2, ZXDA, SAP30L, ACTR5, ERN2, ASCL2, EBF2, HMGN5, RSF1, KDM2B, IL16, HLF, SPI1, MYBBP1A, ZNF446, ZFAND2B, FLII, L3MBTL1, ETV5, AATF, XBP1, ZNF846, RPL7, MAX, TERF1, GMEB2, ZNF704, CDKN2A, MTDH, TADA2B, ZNF793, ZNF227, GATA1, ZNF385C, ZNF829, PPRC1, ZNF699, ZBTB24, GPBP1, RPL6, ZNF845, ELAVL2, HMGA1, MEIS2, EDRF1, RFX3, ZNFX1, EPC2, FOXM1, PRDM13, TFCP2L1, ZNF251, ZNF584, POLR3G, DDX20, ZDHHC12, ELOB, POLR2K, E2F1, RYBP, TCEAL7, ZNF223, PATZ1, BTAF1, NELFA, STAT5A, RC3H1, CARHSP1, HES4, ZNF518B, ARID3B, RXRA, PHF12, RBL2, JARID2, GFI1, ZNF91, ZNF616, IRF8, ZNF24, GTF2I, HELLS, NFATC3, TERF2, TDG, ZNF800, TAF4, ZNF443, MYBL1, ZBTB33, ZNF101, TOX2, SETD2, HIVEP2, KLF8, EAF1, ZNF765, DBX1, ZNF316, CCNT1, ZNF135, ZNF334, REL, ZRANB1, NEUROG3, ILF2, ZNF212, ZDHHC24, ELF4, FOXI3, PNRC2, GABPA, ZNF462, ELL2, ATOH8, ZNF30, ZSWIM2, BNC2, JAZF1, ZNF510, CUX2, TRIM22, HOXA1, ZNF284, ZNF608, ZDHHC2, ZNF275, MED22, HOMEZ, ZNF600, KAT7, ZNF77, ZDHHC11B, ZNF559, CAMTA2, SMAD3, PA2G4, HMX1, ZSCAN21, PAX6, EYA3, TRAFD1, EPC1, FOXD2, ZNF254, CIC, ZBTB39, ZNF438, CAND2, ZNF140, IRX3, POU4F3, RBCK1, MED19, SMARCA2, BPTF, FUBP1, SMARCB1, LEF1, ZNF778, PSMC5, NFIB, TAF11, TBX21, ARID4A, SSRP1, FUBP3, ELOC, IRX5, FOXL2, ZSCAN29, ZNF618, FADS1, GON4L, PTOV1, FOSL1, ZFP62, ZRANB2, ZGPAT, TAF1L, ATF7IP2, ZDHHC19, HSF2, PEX14, ECSIT, IL22, IGHMBP2, ABCG4, EAF2, BCL3, CHD6, RRN3, GFI1B, ZNF570, HIF1A, CNOT2, ZNF677, ZNF410, USF1, TSLIG1, SERTAD2, EYA1, MIXL1, CBX6, TIGD1, TCEA2, ZNF273, EBF4, IKZF2, PIR, JDP2, ZNF292, UBP1, RNF20, RPL7L1, ZNF835, NRL, CAPN15, TRIM32, ZSCAN31, ELF3, TFAP2A, MED13L, GTF2F1, KRABD4, BRDT, HDX, GLMP, ZNF597, ZNF398, RBPJ, NOTCH2, ZFHX3, PPARD, ZMIZ1, SNAI1, ZBTB6, SND1, RUNX1T1, HES1, TSHZ1, ZNF582, TIAL1, ZNF253, SETDB1, ZNF605, LIN28A, TBR1, HABP4, ESF1, TAF4B, ZMYM3, HSF4, KLF12, IFNB1, ZNF507, TADA2A, NR2F6, ZNF106, NOAZFP, HSBP1, ZXDC, ZNF717, EFCAB6, PCGF3, ZNF813, ZNF384, ZCCHC17, IGSF1, PAX5, ZNF232, TFE3, MESP2, PAF1, RFX2, PRDM2, SF1, NKX2-3, ADNP, RNF4, SIRT6, HOXB6, ZNF274, WNT1, ZBTB40, SFMBT1, ZNF490, RFC1, GTF2E2, ZNF208, ZSCAN1, FOXC1, MYF6, PFN1, RBAK, LBX2, ZC3H3, KLF3, ZMYND12, INHBA, NCOR2, ATXN7, HOXB3, SBNO2, HDAC11, DEAF1, POGZ, PPP1R10, LITAF, ZNF766, ZNF628, HAT1, NFKB1, MMP14, ZNF83, NKX3-1, ZCRB1, ZNF620, SP3, ZNF543, FOXN2, UBE2L3, ZCCHC8, ZNF773, BAZ2A, ZNF789, SIRT7, MORC2, ELP4, ZNF10, CCNK, ZFPM2, CUX1, TFDP1, PROX1, ZCCHC10, E2F7, MLLT1, ZSCAN12, PHF6, SP7, ZNF771, GTF2H4, NEO1, HIC1, ATF6, NANOGNB, THAP11, ZNF691, HOXB7, BRD8, NHLH1, WWC1, CHAF1A, PQBP1, ZNF43, ZNF696, SREBF1, CHD5, PPP1R8, ZNF286A, TCEANC2, PHTF1, AFF1, BMAL2, PCBD1, ZMYND15, IRF5, CRY2, ZNF217, NMRAL1, MAF1, TULP4, MYCBP, ENO1, RNF2, ZNF69, ZCCHC14, MORF4L2, SIX3, ZBTB11, CNOT7, CBX5, TCEAL4, ZSCAN22, NFIL3, NR3C2, RLIM, EMSY, ZNF445, SEC14L2, SLC11A1, ZNF728, TBX19, ZNF157, ZKSCAN5, PMF1, RFXAP, ZC3H10, WIZ, BACH2, AFF4, SOX12, SCAND3, ASXL3, DNMT3A, VEZF1, ZBTB49, GTF2A1, DNMT3B, GTF2IRD2, UBN1, ZNF496, ZC3H12C, CBX2, ZNF548, ING5, ZDHHC7, SRA1, SMARCD1, MIER1, MAZ, ZNF566, MYRFL, POU2F3, ZNF329, RREB1, ZNF394, POU5F1, ZNF346, POU2AF1, ZCCHC12, MAMLD1, PRMT5, BMI1, ZNF444, BRMS1L, ELK1, ZNF502, HEXIM1, COPS5, GATAD2B, AR, SNF8, RTF1, CDK8, SUZ12, IRF4, MNT, CAVIN1, ZNF451, ZNF423, SAP18, MSX1, NRF1, ZNF660, FOXA1, KDM5C, ZNF493, ZNF821, ZNF160, MAFG, TFEB, ZNF117, ARID3A, ZNF641, ZNF576, TBX2, ZFP82, CREB3L1, NSD3, HSF1, STAT2, RUNX2, ZDHHC15, MNAT1, BAZ1A, ZNF768, ZNF3, NR1I2, ZBTB37, ZPR1, CSRNP1, ZNF304, ZFAND2A, LCOR, ZBTB21, SETD1B, RCOR3, ZBED3, POLR2L, ZNF737, ZNF787, ZSCAN18, EOMES, ZNF585A, ZNF680, ZSCAN2, SAP30, DNMT3L, KMT5C, EGR1, ZNF512, ELL3, ZNF318, POLR2A, GZF1, MTERF2, ZNF431, ZFYVE27, SNAI3, MGA, JADE1, GLI3, TSSK4, SCML1, TLE6, CCDC59, TCF12, MCTS1, AJUBA, ZIC5, ZC3H12B, EID1, CEBPD, PRMT7, POLR3F, ZNF606, ASXL1, ZNF491, SUPT20H, ATF7IP, ZNF7, HDAC1, BRWD1, TIMELESS, DACH2, ZHX3, E2F8, BCL6B, RFX7, ZNF266, NKX6-3, VAV1, ZNF518A, CITED4, ZNF687, IKZF5, EGR2, MED11, PBRM1, ZNF350, ZNF682, MED25, ELK4, ZFP1, ZNF226, CRTC2, IRF1, CHD2, SOX11, ZNF236, BATF3, SMARCE1, LDB2, ZNF784, FAM120B, LZTS1, TRIP4, RIOX1, ZNF780B, ZCCHC4, ZNF248, UHRF1, VHL, ONECUT3, PPARG, ZNF470, ZNF260, HES7, CAMK2A, YEATS2, KDM3A, ZNF526, NOTCH1, CHAF1B, SOX7, NOLC1, USP21, SOX5, MAEL, ZNF484, SIM1, MAPK15, ATF5, ZNF17, RC3H2, ZNF333, ETV1, SMARCC2, SHOX, BCOR, ZNF747, GRHL1, ZNF239, TAF6L, PHF19, POU5F1B, ZNF396, CREM, ZBTB8A, ZNF529, PHB2, RFX5, TAF2, PHB1, ARNT2, MTA2, ZNF573, HSF5, ZNF700, SREBF2, ZBTB43, ZNF469, SUMO1, ZNF280D, TRIM28, ZNF189, ZNF714, ETS1, TESC, CHD3, HEYL, PTTG1, CHMP1A, SIVA1, ZC3H15, SALL2, SMAD1, ZSCAN20, GABPB1, ID2, TAF1D, ZNF565, ZBTB25, ZNF721, KDM5A, ZDHHC3, TFB1M, ZBTB35, HTATIP2, ZNF169, ZNF74, TMPO, HEY1, GMEB1, HELZ, CERS5, DNAJB6, DMAP1, IFNG, KEAP1, FOXP3, ETV6, ZBTB3, ZFX, ZBTB17, FRY, ZMYND19, MCM4, STAT4, TBPL1, ZSCAN23, ZNF709, ZNF81, NSMCE3, ZNF440, ZNF675, HMGB1, UBE3A, BAZ1B, AHR, MEF2A, PSPC1, TFCP2, TBX15, ZBTB46, ELF1, USP16, ZNF28, FIZ1, ZNF614, USF2, NR4A2, HOPX, CCAR1, TIGD7, ZDBF2, HMX3, MCM6, ZNF326, TWIST1, CBFB, MED15, ZBED1, CXXC1, MCM8, ZNF136, MCM5, HIRA, BCL11A, SRSF2, E2F5, TDRD3, ZNF776, ZNF382, L3MBTL4, GATAD1, MDM4, POLR3K, RERE, ZNHIT6, IRF6, DLX2, BHLHE23, EWSR1, ZNF708, BARX2, WASL, MED23, SETD7, L3MBTL2, SCX, BTG2, MRGBP, TFB2M, ZNF519, GTF2IRD1, CITED1, ZBTB41, MRTFB, NME2, TAF6, KHDRBS2, IL11, ZNF596, ASCC2, ETV2, CERS2, NACA, MYCL, ZFC3H1, PHTF2, IRF7, CTNNB1, LIF, ZNF282, HIF3A, ZMYND8, NR1D2, ZNF629, ZIM3, ZNF782, CENPF, ZMIZ2, ZBTB26, SNAPC1, RBSN, GTF2E1, SPDEF, ZNF425, ZNF862, WT1, ZNF575, KDM4D, ZNF555, ZNF774, ZNF19, BUD31, ZNF671, TAF5, MAFK, ZNF92, FOXE1, ZKSCAN2, SMARCC1, ZNF99, RBM15B, ZNF561, ZRSR2, MTF2, TFAP4, SP100, ZNF607, DDX17, ZNF530, SUPT3H, TFAP2D, ZMYND10, MYRF, KRABD5, NANOGP8, ZZEF1, HOXA10, ZNF586, CEBPA, ZNF354B, PBX3, RCBTB1, ZNF841, CREB1, LEO1, TAF10, ZNF230, ZNF567, FOXD4, SMAD4, IRF9, LZTR1, PRKDC, ZNF367, NFATC2, ZNF599, SP4, ZNF703, ZNF718, FOXP2, HIVEP3, ZNF609, PCBD2, ZKSCAN8, RCOR2, ZNF792, ZNF497, ZNF148, MRPL12, ZNF527, ZBTB18, ZNF385D, PTPN14, FOXJ3, ZNF678, TSHZ2, CREB3L4, OLIG1, NEUROD1, LMX1B, CRTC3, ZEB2, MEF2B, NAT14, PAX9, HCLS1, PTGES2, SOX18, NELFB, ZFP42, CREBL2, MED20, DMD, RORA, ZNF397, TLX2, NFE2L1, REXO4, PBX1, CD86, ZDHHC14, RORB, MSX2, NAA15, ZC3H13, CDC5L, ZNF317, TCF19, BLZF1, CERS6, ZNF823, ZFP3, ESR2, TRERF1, ZNF32, SUPT6H, IRF2BP1, ID3, LHX4, KHDRBS3, HES2, CDK9, ZFP69B, ZFYVE9, MECOM, NR6A1, ZNF562, FOSB, ADNP2, ATXN7L3, ZNF626, SETD1A, ZFR, LHX3, ZSCAN32, PRRX2, TBP, HES6, CITED2, SIRT3, ETV3, ID1, PUF60, DACH1, TOPORS, NFIC, BCL7A, MEAF6, POU2F2, LMCD1, GTF2H2, ZMYM1, HOXB9, MYT1, NFKB2, PIAS3, SCAND1, ZNF460, CTBP1, LBH, DNLZ, ING1, PSRC1, RCHY1, CBX8, NRIP2, ZNF844, CLOCK, ZNF805, SRCAP, UBE2I, ZSWIM4, ZNF473, MYCBP2, KLF10, IRF2, CREBRF, ZFP14, TRIM27, MRTFA, TIGD3, MUC1, HMG20B, MSL3, NUFIP1, VPS36, ZNF428, ZNF430, FOXK2, ZMYM2, TCF4, ZFAND1, SMAD2, PRDM12, ZNF517, ZFPM1, NACC1, ZNF598, ZNF697, NR4A3, ALX4, MACC1, ZNF449, TNFRSF4, FST, ZUP1, ZNF577, CERS4, MED18, ZNF668, GCM1, ZNF646, ZNF578, EHMT1, ASCL4, PHF20, ZNF799, ZNF343, DPF1, MLLT10, ZNF414, MECP2, DEDD, ZSCAN30, FOXH1, ZNF35, ZFAND5, ZNF33A, MED10, CIAO1, ZNF335, TCEA3, EDF1, KAT6A, FOXA3, IL2, DNTTIP2, SAFB, IKZF1, MOV10, ZNF71, SMARCA5, ZNF540, ZBED2, ZNF354A, ZNF185, NFKBIZ, YY2, ZNF57, SATB1, ZNF16, ZNF610, SPIB, DENND4A, AFF3, NR1D1, HBP1, SMARCA1, MAFA, POGK, MSS51, THOC1, PHF5A, BHLHE40, ZNF182, ELP5, GTF2IRD2B, FOXO4, HLX, DYRK1B, ZSCAN5B, ERCC3, ZNF415, ZNF710, ZNF100, BTG1, SOX15, MYNN, ZCWPW1, HIVEP1, ZNF777, ZNF622, BRPF1, ZNF552, ZNF302, ZNF417, RING1, NKX6-2, ATXN1, SIN3B, POU3F3, ARID4B, HDGF, ZNF551, SGF29, ANKRD1, ZMAT4, TIGD6, CCNT2, MBD3, PLAGL1, ATF6B, MNDA, ZC3HAV1, HMGN1, PRDM4, LMO4, HNRNPUL1, SP6, PITX1, PSMC3IP, PHF2, LIN54, KDM4C, CGGBP1, DMTF1, BCORL1, ZDHHC5, FOXO1, CRYM, RPS14, ZNF726, FOXD1, ZFP57, ASCC1, SIX1, MORC4, ZNF786, ZNF146, ZNF667, CTCFL, ZFHX4, BAZ2B, CREG1, SAFB2, ZNF429, CBFA2T2, SUB1, BARX1, CDH1, EED, TFDP2, ZMAT2, MYPOP, TEF, SUPT7L, SLIRP, ZNF557, ZNF197, ZBTB14, TAF13, TBX3, DCAF6, MTA3, ZNF283, ZNHIT3, TAL2, ATXN3, ZFHX2, PPARA, ZBTB7A, NIF3L1, ABLIM3, PKNOX1, MYCN, ZNF568, ZBTB20, KAT8, ARID2, JUND, RB1, ZMYND11, SMAD9, ZNF831, CREB3L3, ZNF492, ZNF395, ZNF211, PRPF6, PRDM8, GATA3, TAF12, ZNF775, ZBTB34, DZIP3, ZNF621, ZNF267, CDK12, CNOT1, PNRC1, ZGLP1, ZC3H12A, AEBP2, ZNF780A, SSBP2, PHF1, KLF15, CARF, HCFC2, SLC30A9, ZNF233, SOX30, TRAK2, MED6, TUT7, ZNF615, KLF1, ZNF583, ZNF391, ZNF713, SMAD6, EGLN1, ZNF611, ZBTB38, ZNF2, ZNF665, NOTCH2NLA, TARDBP, ZFP90, SERTAD1, FOXJ1, CBL, DMRTA2, ZBTB48, CARM1, JUNB, GATAD2A, DNMT1, TCEAL2, ZSWIM7, NEDD8, VENTX, RCOR1, ZNF207, ZNF664, CDCA7, ELF5, NOC2L, ZNF770, YAP1, NFXL1, ARID5A, TIGD4, CHD1, GLIS3, ZNF70, ZNF311, GDNF, EMX2, SP140, AHCTF1, ASF1B, ZNF432, PBX4, CNBP, ZBTB47, PCGF6, ZKSCAN3, ZC3H7A, RHOXF2, IRF3, POU3F1, L3MBTL3, PARP14, WNT3A, ZRANB3, TADA1, ZNF25, ZNF385A, SIRT2, CCNL1, ZNF18, NR2E3, ZNF839, TERF2IP, ZNHIT2, TIGD2, JUP, EP300, AKNA, MBTD1, ZSWIM5, ZDHHC23, PRDM15, AIRE, POU5F2, NFYA, MRRF, ELP2, BMAL1, NCOA7, ZNF454, GLI1, ZNF250, SUDS3, TNNI2, MLX, ASXL2, CREBBP, ZNF853, GATA6, TGIF1, ZMYM4, ZNF436, ZSWIM6, KLF4, NR1I3, CHAMP1, WDTC1, GAS7, TGS1, MYSM1, ZNF480, CSRNP2, HEXIM2, ZNF546, TCF7L2, VPS72, TAF7, PCGF2, MAK, ZNF662, ZNF688, RBL1, ZFP91, MLXIPL, NFATC2IP, FBXW7, RBBP8
